Gene lists read by software from the paper's tables and supplementary files (Rummagene). Names were converted to human gene symbols, whatever the organism studied; row order is not kept.

Genes (7): TAF1 EZH2 GABPA NRF1 MAX JUND RFX5
Column: btad299_supplementary_data.xlsx-Table_S1-Unnamed_1
Caption: are used as the TrainingSet, 20% as the ValidationSet, and 20% as the TestingSet (**Supplementary Table S1**)  Click here for additional data file

Paper: PMC10191609
